Paper: PMC9303714
Gene lists read by software from the paper's tables and supplementary files (Rummagene). Names were converted to human gene symbols, whatever the organism studied; row order is not kept.

Column: VCO-20-535.nxml--Unnamed_0
Caption: Table **2**  Comparison of CNLs common to BL‐TN FMCs and associated with reduced DFS, to equivalent human homologues in human TNBCProteinWNT5AMAGI1MITFSUCLG2PDHBNTMBARX2CDONFEZ1CD44FZD4ME3
Genes (12): MAGI1, ME3, SUCLG2, MITF, PDHB, WNT5A, FZD4, CD44, BARX2, FEZ1, CDON, NTM
